Gene lists read by software from the paper's tables and supplementary files (Rummagene). Names were converted to human gene symbols, whatever the organism studied; row order is not kept.

Genes (14): PLAC8, C6, C5, BBS9, C9, C2, NUCLEOLIN, TBL1XR1, C4A, C7, C3, SUPT20H, POLR3H, C12orf57
Column: 12916_2025_4512_MOESM1_ESM.docx-1-ID_for_matched_controls

Paper: PMC12750885
